Paper: PMC9714868
Source: Rummagene, which extracts columns of genes from supplementary tables. Genes are given as human symbols even where the study used another organism, and not in the table's order.

Column: pone.0277830.s007.xlsx-Sheet1-S2_Table_Comprehensive_proteomics_analysis_of_protein_expressions_in_C2C12-WT_and_C2C12-SKO_cells
Caption: more than 2- or 0.5-fold compared to C2C12-WT cells were used as specific proteins (**S2 Table**)  Comprehensive proteomics analysis of protein expressions in C2C12-WT and C2C12-SKO cells.(XLSX)  Click here for additional data file
Genes (85): PA2G4 ANXA6 EPRS1 HSPB1 HDGF TMSB10 COL1A1 FKBP11 HDLBP SEC61B ANXA3 LRRC59 YWHAQ PGS1 NIBAN2 RRBP1 MDH1 FN1 CRIP2 CTSD OXCT1 TPPP3 YWHAZ LAMTOR1 NUCLEOLIN P4HB PURB HK1 PDLIM1 NME1 RNH1 P4HA1 PCK2 SRL PALLD TWF1 H4C1 TUBB2B HNRNPH1 FLNB TGM2 TNNI1 TPI1 CSRP2 CALR HNRNPL AMACR GSTM1 PPIC PPIB MTAP ATP2A1 TAGLN RPS15A DES SLC3A2 ACLY PPIA YWHAH ANXA1 TMSB4X DBI SERPINH1 PCNA PRDX5 ENO3 TPM2 RPS16 CS CKAP4 SLC7A5 NES ACOT2 DDAH2 MYL6 ALDH18A1 ANXA8 PRDX4 TXN STMN1 ID1 ARHGDIB APRT ATOX1 GPT2
